Paper: PMC6920443
Source: Rummagene, which extracts columns of genes from supplementary tables. Genes are given as human symbols even where the study used another organism, and not in the table's order.

Column: 41598_2019_55867_MOESM1_ESM.docx-0-Gene
Caption: that of other gangliosides (GM3, GM1, and GD1a) on sphere cells (Fig. 5a and **S1**)  Supplementary material
Genes (11): ABCB1 ABCC1 ABCC2 ABCG2 B3GALT4 B4GALNT1 CD24 NEU3 ST3GAL2 ST3GAL5 ST8SIA1
